Gene lists read by software from the paper's tables and supplementary files (Rummagene). Names were converted to human gene symbols, whatever the organism studied; row order is not kept.

Genes (10): ACTN1, CCR7, FOXO1, FOXP1, IL7R, KLF2, KLF3, LEF1, SELL, TCF7
Column: CAS-115-3859-s002.xlsx-table_s1-Table_S1_The_detailed_gene_signatures_for_T_NK_cell_function

Genes (40): BATF, CD300A, CD38, CD44, CD69, CX3CR1, EOMES, FAS, FASLG, FCGR3A, FGFBP2, FOS, FOSB, HOPX, ID2, ID3, IRF4, JUN, JUNB, JUND, KLRB1, KLRD1, KLRF1, KLRG1, KLRK1, NKG7, NR4A1, NR4A2, NR4A3, PBX3, PRDM1, RUNX3, STAT1, STAT2, STAT4, STAT5A, STAT6, TBX21, ZEB2, ZNF683
Column: CAS-115-3859-s002.xlsx-table_s1-Unnamed_1

Genes (14): BTLA, CD160, CD244, CTLA4, ENTPD1, HAVCR2, LAG3, LAIR1, LAYN, LILRB1, PDCD1, TIGIT, TOX, VSIR
Column: CAS-115-3859-s002.xlsx-table_s1-Unnamed_2

Genes (14): CCR4, CTLA4, ENTPD1, FOXP3, HAVCR2, ICOS, IKZF2, IKZF4, IL10RA, IL2RA, LAG3, PDCD1, TGFB1, TIGIT
Column: CAS-115-3859-s002.xlsx-table_s1-Unnamed_3

Genes (56): BATF, CALM1, CALM2, CALM3, CAST, CD247, CD3D, CD3E, CD3G, CSK, DOK1, DOK2, DUSP1, DUSP10, DUSP2, DUSP4, DUSP5, FOS, FOSB, FOSL1, FOSL2, FYN, IRF4, JUN, JUNB, JUND, LAT, LCK, NFATC1, NFATC2, NFATC3, NFATC4, NR4A1, NR4A2, NR4A3, PAG1, PLCG1, PLCG2, PLEK, PPP3CA, PPP3CC, PTPN11, PTPN2, PTPN22, PTPN4, PTPN6, PTPN7, PTPRC, PTPRCAP, S100A10, S100A11, S100A13, S100A4, S100A6, SH2D2A, ZAP70
Column: CAS-115-3859-s002.xlsx-table_s1-Unnamed_4

Genes (22): CAPN2, CST3, CST7, CSTB, CTSA, CTSB, CTSC, CTSD, CTSW, GNLY, GZMA, GZMB, GZMH, GZMK, IFNG, LAMP1, LAMP3, PRF1, SERPINB1, SERPINB6, SERPINB9, TNF
Column: CAS-115-3859-s002.xlsx-table_s1-Unnamed_5

Genes (14): ADAM10, ADAM8, CD70, CSF1, IL10RA, IL16, IL17RA, IL18RAP, IL21R, IL2RB, IL2RG, IL32, IL9R, METRNL
Column: CAS-115-3859-s002.xlsx-table_s1-Unnamed_6

Genes (16): CCL3, CCL4, CCL4L1, CCL4L2, CCL5, CCR4, CCR5, CCR7, CXCL13, CXCL8, CXCR3, CXCR4, CXCR5, CXCR6, XCL1, XCL2
Column: CAS-115-3859-s002.xlsx-table_s1-Unnamed_7

Genes (5): IFNA1, IFNAR1, KLRK1, SESN2, TAB1
Column: CAS-115-3859-s002.xlsx-table_s1-Unnamed_8

Genes (13): CBLB, DGKA, EGR2, EGR3, ITCH, IZUMO1R, LAG3, NFATC2, NR4A1, NRP1, NT5E, RNF128, TOB1
Column: CAS-115-3859-s002.xlsx-table_s1-Unnamed_9

Genes (11): CHUK, IKBKB, IKBKG, NFKB1, NFKB2, NFKBIA, NFKBIB, NFKBIZ, REL, RELA, RELB
Column: CAS-115-3859-s002.xlsx-table_s1-Unnamed_10

Genes (163): ANAPC11, ANAPC16, ANAPC5, ATG12, ATG14, ATG3, ATG4D, ATG5, ATM, ATOX1, ATR, BAG1, BAG3, BAG5, CABIN1, CAMK2G, CAT, CCAR2, CCS, CDC26, CDK4, CDK6, CDKN1A, CDKN2C, CDKN2D, CEBPB, CHMP2A, CHMP2B, CHMP3, CHMP4A, CHMP7, CITED2, CREBBP, CXCL8, CYBA, CYCS, DNAJB1, DNAJB6, DNAJC2, DYNLL1, DYNLL2, EED, EEF1A1, EHMT1, EHMT2, ELOB, ELOC, ETS1, FKBP4, FOS, GABARAP, GABARAPL1, GABARAPL2, GPX1, GSK3B, GSTP1, HIF1A, HIKESHI, HMGA1, HSBP1, HSF1, HSP90AA1, HSP90AB1, HSPA1A, HSPA1B, HSPA4, HSPA5, HSPA6, HSPA8, HSPH1, JUN, KDM6B, LAMTOR1, LAMTOR2, LAMTOR4, LAMTOR5, MAP1LC3B, MAP2K3, MAPK1, MAPKAPK3, MDM4, MINK1, MTMR14, NCF1, NFKB1, NUP210, P4HB, PRDX1, PRDX2, PRDX3, PRDX5, PRDX6, PSMA1, PSMA2, PSMA3, PSMA4, PSMA5, PSMA6, PSMA7, PSMB1, PSMB10, PSMB2, PSMB3, PSMB6, PSMB8, PSMB9, PSMC1, PSMC3, PSMC4, PSMC5, PSMC6, PSMD12, PSMD13, PSMD14, PSMD2, PSMD3, PSMD6, PSMD7, PSMD8, PSMD9, PSME1, PSME2, PSMF1, PTGES3, RANBP2, RB1CC1, RBBP4, RBX1, RELA, RHEB, RPA2, RPA3, RPS19BP1, RPS27A, RPS6KA1, RPS6KA3, SEM1, SOD1, ST13, STAT3, TERF1, TERF2IP, TFDP2, TINF2, TNIK, TNRC6A, TNRC6B, TNRC6C, TPR, TXN, TXN2, UBA52, UBB, UBC, UBE2D1, UBE2D2, UBE2D3, UVRAG, VCP, VHL, WDR45, WIPI2, YWHAE
Column: CAS-115-3859-s002.xlsx-table_s1-Unnamed_11

Genes (20): MAP2K1, MAP2K2, MAP2K3, MAP2K7, MAP3K4, MAP3K5, MAP3K7, MAP3K8, MAP4K1, MAP4K5, MAPK1, MAPK10, MAPK11, MAPK13, MAPK14, MAPK1IP1L, MAPK3, MAPK8, MAPK9, MAPKAPK3
Column: CAS-115-3859-s002.xlsx-table_s1-Unnamed_12

Genes (14): ICAM2, ICAM3, ITGA1, ITGA4, ITGAE, ITGAL, ITGAM, ITGB1, ITGB2, ITGB7, S1PR1, SELL, SELPLG, VCAM1
Column: CAS-115-3859-s002.xlsx-table_s1-Unnamed_13

Genes (50): APOL1, APOL2, APOL6, BST2, CMPK2, DDX60, DDX60L, GBP1, GBP2, GBP3, GBP4, GBP5, IFI30, IFI35, IFI44, IFI44L, IFI6, IFIH1, IFIT1, IFIT2, IFIT3, IFIT5, IFITM1, IFITM2, IFITM3, IFNGR1, IRF1, IRF4, IRF7, IRF8, IRF9, ISG15, ISG20, JAK1, JAK2, MX1, OAS1, OAS2, OAS3, PARP10, PARP12, PARP14, RIGI, SOCS1, SOCS3, STAT1, STAT2, TRIM14, TRIM21, TRIM22
Column: CAS-115-3859-s002.xlsx-table_s1-Unnamed_14

Genes (91): ATP1B3, ATP2A3, ATP2B1, ATP2B4, ATP5F1A, ATP5F1B, ATP5F1C, ATP5F1D, ATP5F1E, ATP5IF1, ATP5MC1, ATP5MC2, ATP5MC3, ATP5ME, ATP5MF, ATP5MG, ATP5MJ, ATP5MK, ATP5PB, ATP5PD, ATP5PF, ATP5PO, ATP6AP1, ATP6AP2, ATP6V0B, ATP6V0C, ATP6V0D1, ATP6V0E1, ATP6V0E2, ATP6V1D, ATP6V1F, ATP6V1G1, ATP8B2, ATP8B4, COX16, COX17, COX4I1, COX5A, COX5B, COX6A1, COX6B1, COX6C, COX7A2, COX7B, COX7C, COX8A, COXFA4, CYC1, NDUFA1, NDUFA10, NDUFA11, NDUFA12, NDUFA13, NDUFA2, NDUFA3, NDUFA5, NDUFA6, NDUFAB1, NDUFAF3, NDUFAF4, NDUFAF8, NDUFB10, NDUFB11, NDUFB2, NDUFB3, NDUFB4, NDUFB6, NDUFB7, NDUFB8, NDUFB9, NDUFC1, NDUFC2, NDUFS2, NDUFS3, NDUFS5, NDUFS6, NDUFS7, NDUFS8, NDUFV1, NDUFV2, SDHA, SDHB, SURF1, SURF4, TCIRG1, UQCRB, UQCRC1, UQCRC2, UQCRFS1, UQCRH, UQCRQ
Column: CAS-115-3859-s002.xlsx-table_s1-Unnamed_15

Genes (18): ADH5, ALDOA, ENO1, GAPDH, GPI, GYG1, IDH2, LDHA, LDHB, MDH1, MDH2, PFKFB3, PGAM1, PGK1, PKM, SLC2A3, SLC2A8, TPI1
Column: CAS-115-3859-s002.xlsx-table_s1-Unnamed_16

Genes (14): ACAA1, ACADM, ACADVL, ACSL5, ALDH16A1, ALDH9A1, DECR1, ECH1, ECHS1, HADHA, HSD17B10, PEX16, SCP2, SLC27A2
Column: CAS-115-3859-s002.xlsx-table_s1-Unnamed_17

Genes (8): BAK1, BAX, BCL2L11, BID, BIN1, BIN2, CASP3, CASP8
Column: CAS-115-3859-s002.xlsx-table_s1-Unnamed_18

Genes (6): BAG3, BAG4, BCL11B, BCL2L1, BIRC3, GADD45B
Column: CAS-115-3859-s002.xlsx-table_s1-Unnamed_19

Genes (28): CCL5, CCR7, CD40, CD68, CD80, CD86, CLEC7A, CXCL10, CXCL11, CXCL9, FCGR1A, FCGR2A, FCGR3A, IDO1, IFNG, IL12B, IL1A, IL1B, IL6, IRF1, IRF5, KYNU, MARCO, MERTK, NOS2, TLR2, TLR4, TNF
Column: CAS-115-3859-s002.xlsx-table_s2-Table_S2_The_detailed_gene_signatures_for_myeloid_cell_function

Genes (50): ARG1, ARG2, CCL13, CCL17, CCL18, CCL20, CCL22, CCL24, CCL4, CD163, CD200R1, CD209, CD274, CD276, CLEC10A, CLEC7A, CSF1R, CTSA, CTSB, CTSD, EGF, FASLG, FCER2, FCGR2A, FN1, IL10, IL1R2, IL1RN, IL4R, IRF4, LYVE1, MARCO, MMP14, MMP19, MMP9, MRC1, MSR1, PDCD1LG2, PPARG, TGFB1, TGFB2, TGFB3, TNFSF12, TNFSF8, VEGFA, VEGFB, VEGFC, VEGFD, VTCN1, WNT7B
Column: CAS-115-3859-s002.xlsx-table_s2-Unnamed_1

Genes (14): CCL17, CCL2, CCL22, CCL3, CCL4, CCL5, CCL7, CCL8, CXCL10, CXCL2, CXCL9, IL1B, SOCS3, TNF
Column: CAS-115-3859-s002.xlsx-table_s2-Unnamed_2

Genes (25): AXL, CCL13, CCL18, CCL22, CD163, CD163L1, CHI3L1, F13A1, FOLR2, GPNMB, IL10, IL11, IL13, IL18BP, IL1R2, IL1RN, IL4, MERTK, MRC1, MSR1, SELENOP, STAB1, TGFB1, TNFRSF1A, TNFRSF1B
Column: CAS-115-3859-s002.xlsx-table_s2-Unnamed_3

Genes (25): CCND2, CCNE1, CD44, CXCR4, E2F3, EDN1, EZH2, FGF18, FGFR1, FYN, HEY1, ITGAV, JAG1, JAG2, MMP9, NOTCH1, PDGFA, PTK2, SPP1, STC1, TNFAIP6, TYMP, VAV2, VCAN, VEGFA
Column: CAS-115-3859-s002.xlsx-table_s2-Unnamed_4; CAS-115-3859-s002.xlsx-table_s3-Unnamed_9

Genes (5): MCM2, MCM4, MCM5, MCM6, MKI67
Column: CAS-115-3859-s002.xlsx-table_s2-Unnamed_5

Genes (14): CD36, CD74, HLA-A, HLA-B, HLA-C, HLA-DOA, HLA-DOB, HLA-DPB1, HLA-DRA, HLA-DRB1, HLA-DRB5, TAP1, TAP2, TAPBP
Column: CAS-115-3859-s002.xlsx-table_s2-Unnamed_7; CAS-115-3859-s002.xlsx-table_s4-Table_S4_The_detailed_gene_signatures_for_endothelial_cell_function

Genes (38): ADAM12, ASPN, CCDC80, CILP, CILP2, CNN1, COL10A1, COL11A1, COL14A1, COL3A1, COL6A3, COL8A1, COMP, CPXM1, CREB3L1, ELN, FBN1, FIBIN, FNDC1, GRP, GXYLT2, ISLR, ITGBL1, LOXL1, LRRC15, LRRC17, MATN3, MMP23B, NBL1, OLFML2B, P3H1, P3H4, P4HA3, PLPP4, SFRP2, SPON1, SULF1, THY1
Column: CAS-115-3859-s002.xlsx-table_s3-Table_S3_The_detailed_gene_signatures_for_fibroblast_function

Genes (26): ADH1B, C16orf89, C7, CCL2, CCN5, CHRDL1, CXCL12, CXCL3, CYGB, DCN, FBLN5, FGF7, FXYD1, GDF10, HSPB6, IL6, OGN, PAMR1, PI16, PLA2G2A, PLAC9, PTX3, RSPO3, SLIT3, TNXB, ZBTB16
Column: CAS-115-3859-s002.xlsx-table_s3-Unnamed_1

Genes (32): C7, CAPN6, CCL2, CCL8, CEBPA, COLEC12, CXCL12, CYGB, DLK1, F10, FBLN5, FMO2, FXYD1, GADD45G, GMFG, IL6, ITM2A, KDM6B, LAMC3, LSP1, NR2F1, PDGFD, PID1, PLPP3, PTGS2, SCARA5, SNAI1, TAC1, TNFRSF10D, VCAM1, VEGFD, ZBTB16
Column: CAS-115-3859-s002.xlsx-table_s3-Unnamed_2

Genes (27): CILP, COL10A1, COL3A1, COL6A3, COMP, CST1, CST2, EDNRA, ELN, GGT5, HES4, HTRA3, ID4, INAFM1, LAMP5, LOXL1, LRRC17, NKD2, OLFM2, OLFML2B, TGFB1, TGFB3, THBS4, THY1, TMEM204, TNFAIP6, TNN
Column: CAS-115-3859-s002.xlsx-table_s3-Unnamed_3

Genes (34): ASPN, CCDC80, CCN5, CILP, CILP2, COL11A1, COL14A1, COL3A1, COL8A1, COMP, CPXM2, DCN, DPT, ELN, FBLN2, FIBIN, GAS1, GRP, ID4, IGF1, IGF2, ITGBL1, KERA, MMP23B, NEXN, OGN, OMD, PDGFRL, PTGER3, RARRES2, SFRP2, SFRP4, SMOC2, TMEM119
Column: CAS-115-3859-s002.xlsx-table_s3-Unnamed_4

Genes (22): ABI3BP, C7, CCL19, CCL2, CCL8, COLEC12, CXCL10, CXCL11, CXCL13, CXCL3, CXCL9, CYP1B1, CYP7B1, EGFLAM, EMILIN1, F10, GGT5, IL34, PLXDC1, RBP5, TNFRSF4, VCAM1
Column: CAS-115-3859-s002.xlsx-table_s3-Unnamed_5

Genes (96): ABCA9, ABI3BP, ADAMTSL1, ADH1B, ADH1C, AOX1, BEND6, BMPER, CAPN6, CCDC80, CCL11, CCN5, CD177, CEMIP, CHRDL1, CILP, CLCN4, CNTN3, COL10A1, COL11A1, COL3A1, COL6A3, COL6A6, COMP, CPXM2, CPZ, CST1, CST2, CXCL12, DCHS1, DCN, DIO2, DNM3, DPP4, DPT, EPYC, F13A1, FAT4, FBLN5, FBN1, FGF7, FGL2, FHAD1, FLNC, FLRT2, FNDC1, GABRB2, GALNT12, GALNT15, GAS1, GDF10, GREM1, GRIA3, GXYLT2, HS3ST3A1, HTRA3, IGFL2, ISLR, JCAD, KCNK2, KERA, LAMA2, LIPG, LRRC15, LSP1, MFAP4, NEGR1, NOX4, OGN, OMD, P4HA3, PDGFRA, PDGFRL, PI16, PLA2G2A, PODN, PRDM6, PRICKLE1, PTGFR, PTGS2, PTX3, RSPO3, SCARA5, SEMA3D, SFRP2, SFRP4, SLC1A7, SORCS2, SPON1, STMN2, SYNDIG1, TMEM176B, TNNT3, UST, WNT2, ZFHX4
Column: CAS-115-3859-s002.xlsx-table_s3-Unnamed_6

Genes (130): ACACB, ACSM5, ADAMTS5, ADRB1, AGTR1, AKR1C4, ANKRD31, AQP7, ARHGAP6, ASPA, ATOH8, ATP1A2, ATP8B4, BMP5, C1QTNF7, CA3, CAB39L, CADM3, CAVIN2, CCDC69, CD14, CD34, CD36, CDH6, CDHR3, CDHR4, CHRDL1, CIDEC, CLEC3B, COL21A1, COX4I2, CTSG, CYP21A2, CYP3A5, CYP4B1, CYP4F12, CYP4X1, DACT2, DGAT2, DGKB, DNASE1L3, DPY19L2, EBF2, EBF3, ECM2, ESAM, F10, FAM162B, FAM180B, FAM241A, FBLN5, FHL5, FNDC5, FRMPD1, FZD4, G0S2, GDF10, GHR, GPD1, HBA1, HBA2, HBB, HBD, HIGD1B, HRCT1, IL33, KANK3, KCNA2, KCNAB1, KLF2, KRT222, LIFR, LMO3, LRAT, LRP1B, MLXIPL, NEGR1, NOVA1, NPR1, NPY1R, NTN1, NTN4, PCOLCE2, PGM5, PID1, PLIN1, PLIN4, PPARG, PPP1R1A, PRG2, PXDNL, REEP1, RET, S1PR1, SCARA5, SCARF1, SCN4A, SCN4B, SEC14L5, SEMA6C, SERINC4, SGCA, SH2D1A, SLC16A12, SLC19A3, SLC1A2, SLC2A4, SLC7A4, SLC8A1, SMOC1, SPAG17, SPRR2F, STEAP4, TCF7L1, TEF, TNMD, TNNT3, TNXB, TPSAB1, TPSB2, TRHDE, VIPR1, VIT, VSIG10L, VWF, WDR17, WNT11, ZDHHC11, ZNF304, ZNF839
Column: CAS-115-3859-s002.xlsx-table_s3-Unnamed_7

Genes (17): COL1A1, COL1A2, COL2A1, COL4A1, COL4A2, COL4A3, COL4A4, COL4A5, COL4A6, COL6A1, COL6A2, COL6A3, COL6A5, COL6A6, COL9A1, COL9A2, COL9A3
Column: CAS-115-3859-s002.xlsx-table_s3-Unnamed_8

Genes (116): ACTB, ACTG1, ACTN1, ACTN2, ACTN3, ACTN4, AFDN, ARHGAP35, ARHGAP5, BCAR1, CD99, CDC42, CDH5, CLDN1, CLDN10, CLDN11, CLDN14, CLDN15, CLDN16, CLDN17, CLDN18, CLDN19, CLDN2, CLDN20, CLDN22, CLDN23, CLDN3, CLDN4, CLDN5, CLDN6, CLDN7, CLDN8, CLDN9, CTNNA1, CTNNA2, CTNNA3, CTNNB1, CTNND1, CXCL12, CXCR4, CYBA, CYBB, ESAM, EZR, F11R, GNAI1, GNAI2, GNAI3, ICAM1, ITGA4, ITGAL, ITGAM, ITGB1, ITGB2, ITK, JAM2, JAM3, MAPK11, MAPK12, MAPK13, MAPK14, MMP2, MMP9, MSN, MYL10, MYL11, MYL12A, MYL12B, MYL2, MYL5, MYL7, MYL9, NCF1, NCF2, NCF4, NOX1, NOX3, OCLN, PECAM1, PIK3CA, PIK3CB, PIK3CD, PIK3CG, PIK3R1, PIK3R2, PIK3R3, PIK3R5, PLCG1, PLCG2, PRKCA, PRKCB, PRKCG, PTK2, PTK2B, PTPN11, PXN, RAC1, RAC2, RAP1A, RAP1B, RAPGEF3, RAPGEF4, RASSF5, RHOA, RHOH, ROCK1, ROCK2, SIPA1, THY1, TXK, VASP, VAV1, VAV2, VAV3, VCAM1, VCL
Column: CAS-115-3859-s002.xlsx-table_s4-Unnamed_1

Paper: PMC11611773
